Source: Rummagene, which extracts columns of genes from supplementary tables. Genes are given as human symbols even where the study used another organism, and not in the table's order.

Genes (5): HES6 OLR1 NKD2 ONECUT2 EPHX4
Column: aging-14-204463-s002.xlsx-Supplementary_Table_6-Unnamed_2
Caption: signatures, Bindea (25), c7atoms (32), CIBERSORT (20), ICR (3), Senbabaoglu (3) and Wolf (68) (**Supplementary Tables 1**)

Genes (137): OLFML2B MYADML2 MYB INHBA CEACAM6 TACSTD2 VSNL1 SLC22A11 IDO1 MMP7 NEBL COL3A1 GABRE TNFRSF4 ABCA12 NEB BGN SERPINB2 SFRP4 HES6 CXCL11 WNT7B NKD2 MLXIPL SH3TC2 STC1 CTHRC1 MUC16 CCR8 ELFN2 LAMP3 SDS OLR1 HOXC6 NKD1 CTLA4 ITGAX ONECUT2 TG ZMYND15 EPHX4 TMPRSS3 PCSK9 COL9A3 FCGR1A MATN3 GSDMC CLDN2 LRRC36 PLA2G7 SLC35D3 CDH11 CLDN3 SULT2B1 SULF1 P4HA3 IFI6 HOXA11 CEL SIX1 UBD TGFBI EDAR NOTUM KIF26B F2R F2RL2 ASCL2 CXCL5 HOXB8 XIRP1 IGF2BP3 PMFBP1 LGR5 CYP2W1 VWA2 HOXA9 RNF43 COL11A1 ISM2 LZTS1 EDNRA BAAT EREG XKRX EPHB2 ZP3 CXCL10 NOTCH3 APOC2 TRIB3 VNN1 ZNF469 NOXO1 SLC9A7 FOXP3 TCN1 CXCL9 HAPLN3 TNFRSF9 ECEL1 ITGBL1 BMAL2 POU5F1B ADAMTS2 VCAN DIO2 DDN TREM2 CD80 CHSY3 SEC14L4 CLDN6 TFAP2A ADAMTS4 EFNA3 ACSL6 APOC1 THBS2 TBC1D3G F5 HOXB9 TMPRSS13 CHIT1 ADAMTS18 DPEP1 PRKCG HECW2 SIX4 HTRA4 ETV4 TNS4 SERPINE1 KRT23 FNDC1 FCGR3A COL8A1
Column: aging-14-204463-s002.xlsx-Supplementary_Table_18-Unnamed_1
Caption: signatures, Bindea (25), c7atoms (32), CIBERSORT (20), ICR (3), Senbabaoglu (3) and Wolf (68) (**Supplementary Tables 1**)

Paper: PMC9831739
